Paper: PMC6956710 (part 3 of 6)
Gene lists read by software from the paper's tables and supplementary files (Rummagene). Names were converted to human gene symbols, whatever the organism studied; row order is not kept.

Column: NIHMS1547123-supplement-Table_S1.xlsx-HMGA1hi_vs_Normal-ensGene
Caption: of DNA methylation data (Figure 1A) of the most variable 1% of CpG sites (**Table S1**)
Genes (2220): AAAS, ABCA2, ABCA4, ABCA7, ABCA9, ABCC1, ABCC2, ABCC4, ABCD1, ABCG1, ABHD2, ABI3, ABI3BP, ABLIM1, ABLIM2, ABLIM3, ABR, ABRA, ABTB3, ACACB, ACAD11, ACE2, ACER2, ACKR2, ACKR4, ACOT9, ACP5, ACSM1, ACSM3, ACTA2, ACTC1, ACTG2, ACVR1, ACVRL1, ACYP2, ADAM12, ADAM28, ADAMTS6, ADAMTS8, ADAMTSL1, ADAMTSL3, ADAP1, ADARB1, ADCY5, ADCYAP1R1, ADD3, ADGRA3, ADGRB1, ADGRD1, ADGRE2, ADGRF5, ADGRG1, ADGRG2, ADGRL1, ADGRL4, ADH1B, ADIRF, AFAP1, AFF1, AFF2, AFG2A, AGAP1, AGO2, AGPAT2, AHNAK2, AHRR, AIF1L, AIFM1, AK2, AK5, AK8, AKAP12, AKAP13, AKAP19, AKAP6, AKTIP, ALDH1A2, ALDH1A3, ALDH1L1, ALG13, ALOX5, ALPK1, ALPK3, ALPL, ALS2CL, ALX1, AMBRA1, AMER1, AMOT, AMOTL1, AMOTL2, AMPD2, ANAPC5, ANGPTL2, ANGPTL4, ANK1, ANK2, ANKLE2, ANKMY2, ANKRD11, ANKRD13A, ANKRD17, ANKRD33B, ANKRD46, ANKRD54, ANKRD6, ANKS1B, ANO1, ANO2, ANO6, ANO7, ANP32B, ANTXR1, ANXA2R, AP1S1, AP2A2, AP4E1, APBA2, APBB1, APC, APEH, APP, AQP1, AR, ARAP1, ARF3, ARF5, ARFGEF3, ARHGAP10, ARHGAP15, ARHGAP17, ARHGAP18, ARHGAP19, ARHGAP22, ARHGAP24, ARHGAP26, ARHGAP27, ARHGAP35, ARHGAP4, ARHGAP6, ARHGAP9, ARHGDIB, ARHGDIG, ARHGEF10, ARHGEF10L, ARHGEF26, ARHGEF3, ARID1A, ARID1B, ARK2C, ARL15, ARL2, ARL6IP5, ARL8B, ARMCX3, ARMCX4, ARMH1, ARMH3, ARRB1, ARRDC4, ARSG, ARTN, ASAP1, ASAP2, ASB2, ASCL2, ASIC2, ASIC4, ASS1, ATF3, ATF6, ATG101, ATG13, ATG2B, ATG7, ATP10A, ATP10D, ATP11A, ATP1B1, ATP2B2, ATP2C1, ATP6V0D1, ATP6V1B2, ATP7A, ATP7B, ATP8A1, ATP8B4, ATP9A, ATP9B, ATXN1, AURKB, AVIL, AZIN2, B3GALNT1, B4GALNT1, B4GALNT3, BAIAP2, BANP, BAZ2A, BBS7, BCAN, BCAP31, BCAR3, BCL11B, BCL2L1, BCL2L12, BCL3, BCL6, BCOR, BCORL1, BDH2, BDNF, BEX2, BEX5, BGLAP, BGN, BHLHE41, BICC1, BICRAL, BLM, BLNK, BMP4, BMP7, BMPR1A, BMPR1B, BPI, BRCA1, BRI3, BRSK2, BST1, BST2, BTBD3, BTG1, BTN3A2, BTNL9, C10orf105, C11orf21, C11orf68, C11orf96, C12orf43, C17orf107, C19orf38, C1QBP, C1QC, C1QTNF1, C1QTNF2, C1S, C1orf122, C1orf159, C1orf198, C1orf35, C2CD4B, C2orf68, C2orf76, C3, C3orf62, C6orf132, CA7, CACFD1, CACNA1A, CACNA1B, CACNA1C, CACNA1E, CACNA1H, CACNA2D3, CACNA2D4, CACNB2, CACNB4, CACNG8, CADPS, CALCRL, CALD1, CALM1, CALM2, CAMTA1, CAPN11, CAPZB, CARHSP1, CARNS1, CASTOR1, CASZ1, CAVIN2, CBFA2T3, CBL, CCBE1, CCDC102A, CCDC120, CCDC141, CCDC157, CCDC166, CCDC183, CCDC22, CCDC25, CCDC28B, CCDC33, CCDC85C, CCKAR, CCL2, CCM2L, CCNA2, CCNY, CCSER1, CCT4, CD163L1, CD180, CD36, CD53, CD6, CD7, CD84, CD99L2, CDA, CDC25B, CDC25C, CDCA4, CDCA7, CDCP1, CDH13, CDH23, CDH4, CDH6, CDK13, CDK14, CDK15, CDK16, CDKAL1, CDKL5, CDYL, CDYL2, CECR2, CELF2, CELF4, CELF5, CEMIP, CEMIP2, CENPP, CENPS, CENPS-CORT, CEP128, CEP170, CEP20, CEP250, CEP41, CEP85, CERS2, CETN2, CFAP20DC, CHCHD5, CHCHD6, CHD5, CHD7, CHIC1, CHID1, CHLSN, CHM, CHMP1A, CHODL, CHPT1, CHRM3, CHRNE, CHST11, CHST7, CHSY1, CHTF18, CIITA, CITED1, CKAP4, CKB, CLASP1, CLCN5, CLDN4, CLEC12A, CLEC16A, CLEC3B, CLHC1, CLIC6, CLK3, CLMN, CLMP, CLPTM1L, CLSTN1, CLU, CLYBL, CMA1, CMIP, CMKLR2, CMSS1, CMTM7, CMTM8, CNKSR2, CNNM3, CNOT8, CNR2, CNST, CNTN4, CNTN5, CNTN6, CNTROB, COA8, COBLL1, COCH, COG6, COG8, COL14A1, COL16A1, COL18A1, COL21A1, COL22A1, COL23A1, COL24A1, COL25A1, COL4A1, COL4A6, COL5A1, COLEC11, COLEC12, COLGALT1, COMMD7, COMP, COP1, COPS9, COQ8A, CORIN, CORO2B, CORO7, CORO7-PAM16, COX17, COX19, COXFA4L2, CPED1, CPVL, CPXM2, CRAMP1, CRBN, CRCP, CREB5, CREBBP, CREBZF, CRHBP, CRIM1, CRIP2, CROCC2, CRTC1, CSDC2, CSGALNACT1, CSK, CSMD1, CSMD2, CSMD3, CSRNP3, CTBP1, CTBP2, CTDSPL, CTIF, CTNNA2, CTNNA3, CTNNBL1, CTNND2, CTTN, CTTNBP2, CUL1, CXCL9, CXXC5, CYB5R3, CYBA, CYFIP2, CYP27C1, CYP2E1, CYP51A1, CYS1, CYSTM1, CYTH1, CYTIP, DAAM1, DAAM2, DAB2IP, DACH2, DALRD3, DAP, DAPK1, DAPK3, DBNL, DCAF8, DCHS2, DCLK2, DCTN1, DDIAS, DDX10, DENND11, DENND3, DENND5B, DES, DGKH, DGKQ, DGKZ, DHODH, DHRS3, DIAPH2, DIP2B, DIP2C, DIS3L, DIS3L2, DISC1, DIXDC1, DLC1, DLEC1, DLG2, DLG3, DLST, DLX5, DMD, DMGDH, DMKN, DMRT3, DMTN, DNAAF5, DNAAF6, DNAH5, DNAH6, DNAJC1, DNAJC6, DNAL4, DNASE1L1, DNER, DNM1, DOC2A, DOCK10, DOCK2, DOCK5, DOCK9, DOK1, DOK3, DOK4, DOK5, DOK6, DOP1B, DPEP2, DPF3, DPP10, DPP6, DPYSL2, DPYSL3, DRAM1, DRAP1, DRC2, DRG2, DRICH1, DTL, DUS2, DUSP5, DUSP7, DYNC1I1, DYNLT3, DYRK2, DYRK4, DYSF, DZIP1, E2F2, E2F6, EARS2, EBF1, ECE1, ECHDC2, EDA, EDA2R, EDEM1, EDEM2, EEF2K, EEFSEC, EFCAB11, EFHD2, EFNB1, EFNB2, EGFLAM, EGFR, EGLN1, EGLN3, EHBP1, EIF2B5, EIF3K, EIPR1, ELAPOR1, ELAPOR2, ELF1, ELF2, ELFN2, ELL, ELN, ELOVL2, EMP2, EMP3, ENC1, ENO1, ENOX2, ENTPD2, ENTPD4, EOLA2, EOMES, EPAS1, EPB41L2, EPB41L3, EPB41L4B, EPCIP, EPHA3, EPHB2, EPHB3, EPHB6, EPN2, EPS8L1, EPSTI1, ERAP1, ERBIN, ERC2, ERG, ERI1, ERICH1, ESM1, ESR2, ETS1, EVA1B, EVA1C, EVX1, EXD2, EXOC6B, EXOSC7, EXT1, EXTL3, FAM107A, FAM107B, FAM114A2, FAM124A, FAM149A, FAM167B, FAM168A, FAM169A, FAM174B, FAM180B, FAM199X, FAM20B, FAM20C, FAM234A, FAM241A, FAM241B, FAM3A, FAM53B, FAM53C, FAM78B, FAM81A, FAM89A, FAM9B, FAR2, FARP1, FARP2, FARS2, FASTK, FASTKD5, FAT3, FBH1, FBN2, FBRSL1, FBXL13, FBXL16, FBXL18, FBXL8, FBXO2, FBXO32, FBXO44, FCER1A, FCGRT, FGD3, FGD5, FGF1, FGF10, FGFR1, FGFR2, FGFR4, FGL1, FHAD1, FHIP1A, FHL2, FHOD3, FIGN, FILIP1, FILIP1L, FIP1L1, FIRRM, FKBP5, FLNA, FLT1, FLVCR2, FMN1, FMN2, FMNL3, FMO2, FNBP1, FNBP1L, FNDC1, FNDC3A, FOSL1, FOXF1, FOXN3, FOXN4, FOXO1, FOXO3, FOXP1, FRMD4A, FRMD4B, FRMD6, FSCN3, FSD1, FTO, FYCO1, FYN, FYTTD1, GAB1, GABBR2, GABRA5, GABRB1, GABRB3, GALNT1, GALNT13, GALNT16, GALNT9, GAPDH, GAPT, GAREM1, GAS2, GATB, GBF1, GCC1, GCNT2, GCSAML, GDNF, GDPD5, GFI1, GFOD1, GFPT2, GFRA1, GFRA2, GHDC, GIMAP5, GINS2, GINS3, GIPC1, GIPC2, GJB2, GLA, GLB1L2, GLDN, GLI2, GLRA3, GLRX, GM2A, GMDS, GMNC, GNA14, GNA15, GNAI1, GNAO1, GNAS, GNB1, GNG2, GNG4, GNL3L, GOLGA4, GOPC, GOSR2, GPC3, GPC6, GPD2, GPHN, GPLD1, GPM6A, GPR146, GPR161, GPR17, GPR176, GPR21, GPRC5C, GPRIN1, GPSM1, GPX3, GRAMD2B, GRAMD4, GRIA1, GRIA3, GRID1, GRIK2, GRIK3, GRIN2A, GRK5, GRK6, GRM4, GRM7, GRM8, GRN, GSPT2, GSTM4, GSX2, GTF2A1, GTF2H1, GTF2IRD1, GUK1, GULP1, H2BC12, H6PD, HACL2, HAPLN1, HAUS7, HCFC1, HDAC4, HDX, HECW1, HERC2, HHEX, HIBADH, HIBCH, HID1, HIGD1B, HIP1, HIPK2, HIVEP2, HIVEP3, HK3, HLF, HMCN1, HMG20A, HMGB3, HMGN5, HNRNPH2, HNRNPM, HOXA3, HOXA5, HOXA6, HOXA7, HOXB3, HOXB4, HOXB5, HOXB6, HOXC10, HOXC5, HOXC6, HOXC9, HOXD11, HPCAL1, HPRT1, HPS5, HPSE2, HPX, HRH1, HS2ST1, HS3ST3B1, HSD17B10, HSD17B3, HSDL1, HSF1, HSF4, HSPB3, HTATIP2, HTATSF1, HTR7, HTRA3, HUNK, HUS1, HUWE1, HVCN1, HYAL1, ICAM2, ID3, IDH2, IDH3G, IDUA, IFFO1, IFFO2, IFIH1, IFRD1, IFT140, IFT56, IFTAP, IGBP1, IGDCC4, IGF1R, IGF2, IGF2BP2, IGFBP3, IGFBP6, IGFBP7, IGFBPL1, IGSF21, IKZF1, IKZF3, IL12RB2, IL16, IL17D, IL17RE, IL18, IL2RB, IL34, INHBA, INMT, INPP1, INPP4A, INPP5A, INPP5D, INPP5F, INS-IGF2, INSRR, INSYN2B, IQCE, IQGAP2, IQSEC1, IQSEC3, IRAG1, IRAK2, IRF8, IRS1, IRS4, ISLR2, ITGA1, ITGA5, ITGA6, ITGA7, ITGB1, ITGB5, ITGBL1, ITIH3, ITIH5, ITM2A, ITPK1, ITPR1, IZUMO4, JADE3, JAKMIP2, JAML, JARID2, JAZF1, JCAD, JMJD8, JPH2, JPH3, JUP, KALRN, KANK1, KANK2, KAZALD1, KAZN, KCNA3, KCNAB1, KCNB1, KCNC1, KCND3, KCNG1, KCNH2, KCNIP1, KCNK17, KCNMB1, KCNN2, KCNQ1, KCNT2, KDM2A, KDM2B, KIAA1217, KIAA1549, KIF1A, KIF21B, KIF23, KIF26A, KIF5C, KIFAP3, KIRREL3, KITLG, KLC1, KLF11, KLF12, KLF13, KLF15, KLF7, KLHL14, KLHL15, KLHL22, KLHL25, KLHL26, KLHL29, KLHL31, KLHL40, KLK5, KNDC1, KNSTRN, KRABD1, KTI12, KYAT1, L1CAM, L3MBTL3, LAD1, LAMA2, LAMC2, LAMC3, LARGE1, LARS2, LATS1, LCNL1, LDAH, LDB2, LDB3, LDHD, LDLRAD4, LDOC1, LEMD2, LETM2, LFNG, LGR4, LGR6, LHFPL2, LHX6, LILRB1, LILRB5, LIMA1, LIMCH1, LIMD1, LIMK2, LIMS2, LIPA, LIPC, LKAAEAR1, LLGL2, LMO7, LMTK2, LONRF2, LOXL1, LOXL3, LOXL4, LPAR5, LPCAT1, LPIN1, LPO, LRBA, LRCH2, LRFN4, LRMDA, LRP1, LRP12, LRP1B, LRP5, LRRC1, LRRC17, LRRC18, LRRC32, LRRC46, LRRC4C, LRRC8A, LRRD1, LRRFIP2, LRRTM3, LRTM1, LSAMP, LSP1, LTBR, LTF, LY86, LYN, LYPLA2, LYRM1, LYRM2, LYVE1, MACROD1, MAD1L1, MAD2L2, MAF, MAG, MAGED1, MAGEH1, MAGEL2, MAGI1, MAGI2, MAGI3, MALL, MAML2, MAP1A, MAP2K5, MAP4K1, MAP4K4, MAP4K5, MAP6, MAP7, MAP7D3, MAPK10, MAPK14, MAPK3, MAPKAP1, MAPRE2, MARCHF3, MARK2, MARS1, MARVELD1, MASP1, MAST2, MAST4, MATN2, MAX, MB, MBNL2, MBP, MBTPS2, MCC, MCF2L, MCTP2, MCTS1, MCU, MDGA2, ME3, MEAK7, MECOM, MED24, MEGF6, MEIS1, MEOX1, MEST, METAP1D, METTL16, METTL25, METTL8, MGAT2, MGLL, MGRN1, MIA3, MICAL1, MICAL2, MID1, MIGA2, MINDY4, MIP, MITF, MKRN3, MKS1, MLC1, MMP16, MMRN2, MN1, MNMIP1, MOB2, MOB3A, MOB3B, MORC4, MOSMO, MPDU1, MPDZ, MPP2, MPPED1, MPZL2, MRC2, MRPL10, MRPL11, MRPL33, MRPL42, MRPL57, MRPS17, MSC, MSI2, MSLN, MSN, MSRA, MSX1, MTA1, MTA3, MTHFD2L, MTM1, MTMR1, MTMR3, MTPN, MTSS1, MTUS1, MTUS2, MVB12A, MVB12B, MYCT1, MYG1, MYH10, MYH14, MYLK, MYLK3, MYO10, MYO15A, MYO18B, MYO3B, MYO5B, MYO5C, MYO7A, MYOCD, MYOM2, MYOZ2, N4BP1, NAA10, NAE1, NAP1L4, NAPSA, NAV1, NAV2, NAV3, NCAM2, NCK1, NCK2, NCKAP5, NCOA5, NCS1, NDEL1, NDN, NDOR1, NDP, NDRG1, NDRG4, NDST1, NDST3, NDUFAF3, NDUFB9, NECAP1, NECTIN1, NEDD4, NEDD9, NELL2, NEURL1B, NEXMIF, NFAM1, NFE2L3, NFIA, NFIB, NFIX, NFKB1, NFX1, NGEF, NHEJ1, NHERF2, NHSL2, NIBAN1, NID1, NID2, NIP7, NIPAL3, NIPSNAP2, NKAP, NKIRAS1, NKIRAS2, NKX3-2, NLGN4X, NLK, NLRP1, NLRX1, NMD3, NMNAT2, NOD1, NOD2, NOS1, NOS1AP, NOSTRIN, NOTCH1, NOX4, NPAS2, NPAS4, NPHP3, NPLOC4, NPR2, NPR3, NPTXR, NPY1R, NR1D2, NR1H2, NR3C1, NR3C2, NR4A2, NR4A3, NR5A2, NRARP, NREP, NRXN1, NRXN2, NRXN3, NSD2, NSDHL, NSMCE4A, NT5DC3, NTM, NTN1, NTN4, NTNG1, NTNG2, NTRK1, NTRK2, NTRK3, NUAK1, NUCB2, NUDCD1, NUDT17, NUP43, NUP62CL, NXF1, NXN, NXT2, NYAP1, NYNRIN, OAF, OARD1, OBSCN, OCRL, OGFOD3, OLFM1, OLFML2B, OPA3, OPCML, OPHN1, OPRL1, OR2C3, OSBPL10, OSBPL3, OSBPL6, OSMR, OSTM1, OXCT1, P4HA1, P4HA2, P4HA3, PA2G4, PABIR3, PACRG, PACS1, PACSIN2, PACSIN3, PAK3, PALD1, PALLD, PALM2AKAP2, PALMD, PAN3, PAPOLB, PAPPA, PAPSS1, PAQR5, PAQR6, PARD3B, PARP1, PARP11, PARVG, PAX8, PBDC1, PBOV1, PBX3, PC, PCBP4, PCDH19, PCDH9, PCDHA1, PCDHA2, PCDHA3, PCDHA4, PCDHB11, PCDHB15, PCDHB2, PCDHB4, PCDHB7, PCDHGA1, PCDHGA10, PCDHGA2, PCDHGA3, PCDHGA4, PCDHGA5, PCDHGA6, PCDHGA7, PCDHGA8, PCDHGA9, PCDHGB1, PCDHGB2, PCDHGB3, PCDHGB4, PCDHGB6, PCDHGB7, PCLO, PCSK6, PCYOX1, PDCD1LG2, PDE11A, PDE1A, PDE2A, PDE4B, PDE4D, PDE6B, PDE9A, PDGFRL, PDHA1, PDLIM1, PDZD2, PDZD4, PDZRN3, PEAK1, PEAR1, PELO, PEMT, PER2, PEX10, PEX11A, PEX14, PEX19, PEX2, PFDN5, PFKFB4, PFKP, PFN3, PGAM2, PGGT1B, PGRMC1, PHACTR1, PHACTR3, PHC2, PHETA1, PHF11, PHF21A, PHKA1, PHKA2, PHLDB2, PIEZO1, PIGA, PIH1D1, PIK3C2B, PIK3R5, PILRB, PIP4K2A, PIP5K1C, PIPOX, PIR, PITHD1, PITPNB, PITPNC1, PITPNM2, PITPNM3, PITX1, PKD1L1, PLA2G6, PLAGL1, PLAT, PLAU, PLCB1, PLCE1, PLCG2, PLCXD2, PLD3, PLEC, PLEKHA6, PLEKHG3, PLEKHH1, PLEKHO1, PLET1, PLIN1, PLIN4, PLP2, PLPP3, PLXDC1, PLXDC2, PLXNA2, PLXNA4, PLXNC1, PMF1, PMF1-BGLAP, PMFBP1, PNKD, PNPLA8, PNRC2, POC1B, PODN, POLA1, POLD3, POLE, POLR1A, PON1, PON3, PORCN, POU2AF1, POU2AF3, POU2F3, PPARGC1A, PPARGC1B, PPEF1, PPFIA4, PPFIBP2, PPIE, PPIL2, PPM1H, PPM1J, PPM1L, PPM1N, PPP1CA, PPP1R37, PPP2R2C, PRCP, PRDM16, PRDM6, PREX1, PREX2, PRICKLE1, PRICKLE2, PRIMA1, PRKAG2, PRKCA, PRKCB, PRKCE, PRKCH, PRKCZ, PRKG1, PROM1, PROSER2, PROX1, PRPF40B, PRPH, PRPS2, PRR5L, PRRX2, PRSS54, PRTFDC1, PRUNE2, PSD, PSD3, PSEN2, PSKH1, PSMB7, PSMD2, PSMF1, PTGDS, PTGR3, PTGS2, PTPN22, PTPRE, PTPRG, PTPRJ, PTPRM, PTPRN2, PTPRR, PTPRS, PTS, PWWP2A, PWWP3B, PXDC1, PXMP4, PXN, PYCARD, PYGM, R3HCC1, RAB11FIP1, RAB11FIP2, RAB14, RAB19, RAB27A, RAB27B, RAB30, RAB38, RAB3IP, RAB40C, RAB8B, RABGAP1, RABIF, RAD51B, RADIL, RALGAPB, RALGPS1, RANBP17, RANBP3, RAP1GAP2, RAP2C, RAPGEF1, RAPGEF2, RAPGEF4, RARA, RARS1, RASA3, RASGRP3, RASL12, RASSF9, RBFOX1, RBFOX2, RBFOX3, RBKS, RBM3, RBM33, RBM38, RBM41, RBMS3, RBMX2, RBPJ, RBPMS, RCAN1, RECK, REEP1, REEP6, RELL1, RENBP, RERE, REV1, RFX2, RFX8, RGL1, RGMA, RGN, RGS10, RGS11, RGS12, RGS6, RHBDL1, RHOBTB1, RHOBTB3, RHOC, RIMS2, RIMS4, RIN2, RIPOR2, RLIM, RMDN3, RNASE6, RNASEH2B, RNASET2, RND1, RNF122, RNF125, RNF144B, RNF150, RNF157, RNF212, RNF220, RNF43, RNF6, ROBO1, ROBO2, RORA, ROS1, RPF2, RPGR, RPH3AL, RPL10, RPL13A, RPL22, RPL3, RPL36A, RPL36A-HNRNPH2, RPL36AL, RPS27A, RPS6KA2, RPS6KA3, RPS6KA6, RPS6KL1, RPTOR, RRAGD, RSPH6A, RTL5, RTL8A, RTN2, RUBCN, RUNX1, RUNX1T1, RUNX2, RUNX3, RYR1, RYR3, S1PR1, SAMD12, SAMSN1, SAT1, SATB1, SATB2, SBK1, SBNO2, SCARA5, SCARB1, SCHIP1, SCML2, SCNN1A, SCNN1B, SCOC, SCP2, SCUBE1, SCUBE2, SCUBE3, SDCBP2, SDK1, SEC14L1, SEC14L3, SEC14L4, SEC24D, SEC61A2, SEL1L2, SEL1L3, SELE, SELENOH, SEMA3D, SEMA3G, SEMA6D, SEPTIN6, SERINC5, SERP2, SERPINB1, SERPINB8, SERPING1, SETBP1, SETDB2, SEZ6L, SFXN2, SGMS2, SH2D1A, SH2D2A, SH2D3C, SH3BGRL, SH3BP1, SH3BP5, SH3D19, SH3GL2, SH3GL3, SH3KBP1, SH3PXD2A, SH3RF1, SH3RF2, SH3RF3, SH3TC2, SHANK1, SHROOM2, SHROOM3, SHROOM4, SIAH1, SIDT1, SIGLEC6, SIL1, SIN3B, SINHCAF, SIRAL2, SIVA1, SKA3, SKAP1, SKAP2, SKI, SKOR1, SLA2, SLAIN1, SLC10A3, SLC12A6, SLC12A7, SLC12A8, SLC12A9, SLC15A2, SLC16A2, SLC17A7, SLC1A4, SLC1A6, SLC22A23, SLC23A3, SLC24A3, SLC25A25, SLC25A29, SLC25A34, SLC25A43, SLC26A1, SLC27A5, SLC27A6, SLC29A1, SLC2A9, SLC30A8, SLC35A3, SLC35B2, SLC35E1, SLC35F3, SLC37A3, SLC38A10, SLC38A4, SLC39A8, SLC41A3, SLC44A5, SLC45A4, SLC49A3, SLC4A4, SLC4A8, SLC5A2, SLC6A11, SLC6A2, SLC6A20, SLC6A6, SLC6A9, SLC7A1, SLC7A11, SLC7A4, SLC7A9, SLC8A1, SLC8A3, SLC9A6, SLC9A9, SLCO5A1, SLFN12L, SLIT1, SLIT2, SLIT3, SLITRK2, SLITRK4, SLX9, SMAD2, SMAD3, SMAD7, SMARCA1, SMARCA2, SMC5, SMCO4, SMG6, SMIM12, SMOC2, SMS, SMTN, SMU1, SMURF1, SMYD3, SNAP23, SNCAIP, SND1, SNRNP35, SNRPN, SNX15, SNX29, SOBP, SORBS1, SORBS2, SORCS2, SORL1, SOX7, SP100, SP2, SP5, SP6, SPAG17, SPATA17, SPATA2, SPATA33, SPATS2L, SPECC1, SPEG, SPESP1, SPIDR, SPIN2B, SPINT2, SPIRE2, SPMAP2, SPN, SPOCK2, SPOCK3, SPOP, SPRED3, SPRING1, SPRN, SPRYD4, SPTA1, SPTBN1, SPTLC3, SQOR, SRGAP3, SRP68, SRPK1, SRPX, SSBP3, SSC4D, SSPN, SSR4, ST3GAL4, ST6GAL1, ST6GALNAC2, ST6GALNAC3, ST8SIA1, ST8SIA2, STAB2, STAG2, STAMBPL1, STARD10, STARD13, STARD8, STAT1, STAT4, STAT5B, STEEP1, STING1, STK24, STK26, STK32A, STK32C, STK33, STK39, STMN2, STON1-GTF2A1L, STRADB, STRN4, STUB1, STUM, STX1B, STX7, STX8, STXBP1, SUFU, SULT1C4, SUMF1, SUN2, SUSD6, SV2B, SVEP1, SVIL, SWAP70, SYCE1, SYCP2L, SYMPK, SYN2, SYN3, SYNJ2, SYNPO, SYNPO2, SYT17, SYT3, SYT9, SYTL5, SZRD1, TACC2, TAF1, TAL1, TAMALIN, TANC1, TANC2, TBC1D10C, TBC1D14, TBC1D22A, TBC1D5, TBC1D8B, TBCD, TBL1X, TBX2, TBXAS1, TCEAL3, TCF20, TCF4, TCF7L1, TCF7L2, TCHP, TCIRG1, TCP11L2, TDRD10, TEAD1, TECPR1, TECPR2, TECTA, TEK, TENM2, TENM4, TERF1, TES, TESPA1, TET2, TEX12, TEX22, TFAP2C, TFE3, TFEB, TG, TGFBR2, TGIF2, TGIF2-RAB5IF, THSD4, THSD7A, TIAM1, TIAM2, TIMM23B, TIMP4, TINAGL1, TIPE1, TIPE3, TJP1, TLE3, TLN2, TLR4, TM4SF1, TM9SF4, TMC1, TMCO4, TMEM106C, TMEM108, TMEM115, TMEM131, TMEM132B, TMEM132C, TMEM134, TMEM141, TMEM14B, TMEM176A, TMEM176B, TMEM178B, TMEM181, TMEM187, TMEM196, TMEM201, TMEM203, TMEM204, TMEM222, TMEM232, TMEM260, TMEM51, TMEM53, TMEM63A, TMEM63C, TMEM65, TMEM82, TMEM87B, TMIE, TMLHE, TMOD3, TMSB15A, TMTC2, TNFRSF10C, TNFRSF25, TNFRSF8, TNFSF12, TNFSF12-TNFSF13, TNFSF15, TNIK, TNK2, TNNC2, TNNT2, TNNT3, TNPO1, TNS1, TOM1L2, TOMM40L, TONSL, TOP3B, TOX2, TOX3, TPCN1, TPD52L1, TPH2, TPM4, TPO, TPSG1, TRAF6, TRAK1, TRAK2, TRAP1, TRAPPC9, TRERF1, TREX2, TRHDE, TRIB2, TRIM2, TRIM24, TRIM29, TRIM63, TRIM65, TRIM7, TRIP6, TRMT2B, TRO, TRPC5, TRPM3, TRPS1, TRPV4, TSC22D3, TSEN54, TSHR, TSHZ2, TSKU, TSPAN13, TSPAN31, TSPAN32, TSPAN6, TSPAN9, TSPOAP1, TTC23, TTC28, TTC7A, TTC7B, TTC8, TTI1, TTLL11, TULP4, TXNDC12, TXNDC5, TXNRD2, UACA, UBASH3B, UBE2A, UBE2E1, UBE2F, UBE2W, UBE3C, UBE4B, UBFD1, UBOX5, UBXN10, UCHL5, UCK2, UCKL1, UFC1, UNC45A, UNC80, UNC93B1, UNK, UPB1, UPF3B, UQCC1, UQCRB, USP11, USP19, USP2, USP30, USP31, USP35, USP36, USP39, USP4, USP42, USP44, USP6NL, UST, UTRN, VAT1L, VAV2, VBP1, VCAN, VCF2, VEPH1, VPS13D, VPS28, VPS33A, VPS35, VPS37B, VPS53, VSIR, VSTM2L, VWA5B2, WAS, WASF3, WBP2NL, WDFY4, WDR13, WDR31, WDR81, WDTC1, WFS1, WHAMM, WIPF1, WIZ, WNK4, WNT2, WNT2B, WNT3, WNT5A, WNT6, WNT9A, WSCD1, WT1, WWOX, WWP2, WWTR1, XKR4, XKR6, XRCC4, XYLT1, YAP1, YARS2, YIPF5, YIPF6, YPEL2, YPEL5, YRDC, YY2, ZAP70, ZBTB18, ZBTB20, ZBTB24, ZBTB26, ZBTB33, ZBTB40, ZBTB46, ZC3H3, ZC3H8, ZCCHC24, ZCCHC9, ZCWPW1, ZDHHC22, ZEB1, ZFAT, ZFHX3, ZFP91, ZFYVE28, ZHX3, ZKSCAN4, ZMAT4, ZMIZ1, ZMYM3, ZNF142, ZNF185, ZNF212, ZNF217, ZNF219, ZNF22, ZNF263, ZNF3, ZNF362, ZNF407, ZNF423, ZNF449, ZNF521, ZNF565, ZNF573, ZNF608, ZNF609, ZNF638, ZNF707, ZNF710, ZNF75D, ZNF783, ZNF860, ZNRF1, ZNRF2, ZNRF3, ZP3, ZSWIM5, ZSWIM6, ZSWIM9, ZXDB, ZYG11B

Column: NIHMS1547123-supplement-Table_S1.xlsx-HMGA1hi_v_Normal_Hyper-ensGene
Caption: of DNA methylation data (Figure 1A) of the most variable 1% of CpG sites (**Table S1**)
Genes (1511): ABCA2, ABCA4, ABCA9, ABCC1, ABCC2, ABCC4, ABCG1, ABHD2, ABI3BP, ABLIM1, ABLIM2, ABR, ACACB, ACAD11, ACER2, ACKR2, ACKR4, ACOT9, ACP5, ACSM1, ACSM3, ACTC1, ACVR1, ACVRL1, ACYP2, ADAM12, ADAMTS6, ADAMTSL1, ADAMTSL3, ADAP1, ADCY5, ADD3, ADGRA3, ADGRD1, ADGRG1, ADGRL1, ADGRL4, ADH1B, ADIRF, AFAP1, AFF1, AFG2A, AGAP1, AGO2, AGPAT2, AHNAK2, AK2, AK5, AK8, AKAP12, AKAP13, AKAP6, AKTIP, ALDH1A2, ALDH1A3, ALDH1L1, ALG13, ALOX5, ALPK1, ALPK3, ALPL, ALS2CL, ALX1, AMBRA1, AMOTL2, ANGPTL2, ANGPTL4, ANK1, ANK2, ANKMY2, ANKRD11, ANKRD13A, ANKRD33B, ANKRD46, ANKRD54, ANKRD6, ANKS1B, ANO1, ANO6, ANP32B, ANTXR1, ANXA2R, AP1S1, AP2A2, AP4E1, APBA2, APBB1, APP, AQP1, ARF3, ARHGAP10, ARHGAP15, ARHGAP17, ARHGAP18, ARHGAP19, ARHGAP22, ARHGAP24, ARHGAP26, ARHGAP35, ARHGDIB, ARHGEF10, ARHGEF10L, ARHGEF26, ARID1A, ARID1B, ARK2C, ARL15, ARL2, ARL6IP5, ARL8B, ARRB1, ARSG, ARTN, ASAP1, ASAP2, ASB2, ASIC4, ASS1, ATF6, ATG13, ATG7, ATP10A, ATP10D, ATP11A, ATP1B1, ATP2B2, ATP2C1, ATP6V0D1, ATP6V1B2, ATP7A, ATP8A1, ATP8B4, ATP9A, ATP9B, ATXN1, AURKB, AVIL, B3GALNT1, B4GALNT1, B4GALNT3, BAIAP2, BANP, BAZ2A, BCAN, BCAR3, BCL2L1, BCL2L12, BCL6, BCOR, BDNF, BEX5, BHLHE41, BICC1, BICRAL, BLM, BMP4, BMP7, BMPR1A, BMPR1B, BPI, BST1, BST2, BTBD3, BTN3A2, BTNL9, C10orf105, C11orf21, C11orf96, C19orf38, C1QTNF1, C1QTNF2, C1S, C1orf198, C2CD4B, C2orf68, C2orf76, C3, C3orf62, C6orf132, CA7, CACFD1, CACNA1A, CACNA1C, CACNA1H, CACNA2D3, CACNA2D4, CACNB2, CACNB4, CACNG8, CALCRL, CALM1, CALM2, CAMTA1, CAPN11, CARHSP1, CARNS1, CASTOR1, CASZ1, CAVIN2, CBFA2T3, CCDC102A, CCDC120, CCDC141, CCDC157, CCDC28B, CCDC33, CCDC85C, CCKAR, CCL2, CCNY, CD180, CD6, CD7, CDA, CDC25B, CDCA7, CDCP1, CDH13, CDH23, CDH4, CDH6, CDK13, CDK14, CDKAL1, CDYL, CDYL2, CECR2, CELF2, CELF4, CEMIP, CEMIP2, CENPP, CENPS, CENPS-CORT, CEP128, CEP170, CEP250, CEP41, CEP85, CERS2, CFAP20DC, CHCHD6, CHD5, CHD7, CHLSN, CHMP1A, CHODL, CHPT1, CHRM3, CHST11, CHSY1, CIITA, CITED1, CKAP4, CKB, CLASP1, CLDN4, CLEC16A, CLEC3B, CLMN, CLMP, CLPTM1L, CLSTN1, CLU, CLYBL, CMIP, CMKLR2, CMSS1, CMTM8, CNNM3, CNOT8, CNR2, CNST, CNTN4, CNTN5, CNTN6, COBLL1, COCH, COG6, COL14A1, COL16A1, COL18A1, COL21A1, COL22A1, COL23A1, COL24A1, COL4A1, COL5A1, COLEC11, COLEC12, COMP, COP1, COQ8A, CORO2B, CORO7, CORO7-PAM16, COX19, COXFA4L2, CPED1, CPVL, CRCP, CREB5, CREBBP, CRHBP, CRIM1, CRIP2, CRTC1, CSDC2, CSGALNACT1, CSK, CSRNP3, CTBP1, CTBP2, CTDSPL, CTIF, CTNND2, CXXC5, CYB5R3, CYBA, CYFIP2, CYP27C1, CYP51A1, CYS1, CYSTM1, CYTH1, DAAM1, DAAM2, DAB2IP, DAPK1, DBNL, DCHS2, DCLK2, DCTN1, DDIAS, DDX10, DENND3, DENND5B, DGKH, DGKZ, DHODH, DHRS3, DIP2B, DIP2C, DIS3L, DIS3L2, DIXDC1, DLC1, DLEC1, DLG2, DLST, DMGDH, DMRT3, DMTN, DNAAF5, DNAJC1, DNAL4, DNER, DNM1, DOC2A, DOCK10, DOCK5, DOCK9, DOK1, DOK3, DOK4, DOK6, DOP1B, DPF3, DPP6, DPYSL2, DPYSL3, DRAM1, DRC2, DRG2, DTL, DUSP7, DYSF, DZIP1, E2F2, EARS2, EBF1, ECE1, ECHDC2, EDEM1, EDEM2, EEF2K, EEFSEC, EFCAB11, EFHD2, EFNB2, EGFLAM, EGFR, EGLN1, EGLN3, EIF2B5, ELAPOR1, ELF1, ELFN2, ELL, ELN, ELOVL2, EMP2, ENC1, ENTPD4, EOMES, EPAS1, EPB41L2, EPB41L3, EPCIP, EPHA3, EPHB3, EPHB6, EPN2, EPS8L1, EPSTI1, ERAP1, ERBIN, ERC2, ERG, ERICH1, ESM1, ESR2, ETS1, EVX1, EXD2, EXOC6B, EXOSC7, EXT1, EXTL3, FAM107A, FAM107B, FAM114A2, FAM124A, FAM149A, FAM167B, FAM168A, FAM169A, FAM180B, FAM20B, FAM20C, FAM241A, FAM53B, FAM78B, FAM89A, FAR2, FARP1, FARS2, FASTK, FBH1, FBRSL1, FBXL13, FBXL16, FBXL8, FBXO2, FBXO44, FCGRT, FGD3, FGF1, FGF10, FGFR1, FGFR4, FGL1, FHAD1, FHIP1A, FHL2, FHOD3, FIGN, FILIP1, FILIP1L, FIP1L1, FLT1, FLVCR2, FMN1, FMN2, FMNL3, FMO2, FNBP1, FNBP1L, FNDC1, FNDC3A, FOSL1, FOXN3, FOXN4, FOXO3, FOXP1, FRMD4A, FRMD4B, FRMD6, FTO, FYCO1, FYN, FYTTD1, GAB1, GABBR2, GABRB3, GALNT1, GALNT16, GALNT9, GAPT, GAS2, GCNT2, GCSAML, GDPD5, GFI1, GFOD1, GFPT2, GFRA1, GFRA2, GINS2, GINS3, GIPC1, GIPC2, GJB2, GLDN, GLI2, GLRA3, GLRX, GM2A, GMDS, GNA14, GNAI1, GNAO1, GNAS, GNB1, GNG2, GNG4, GOLGA4, GOSR2, GPC6, GPLD1, GPR146, GPR17, GPR176, GPRC5C, GPRIN1, GPSM1, GPX3, GRAMD2B, GRAMD4, GRIA1, GRID1, GRIN2A, GRK5, GRM4, GRM7, GSTM4, GSX2, GTF2H1, GTF2IRD1, GUK1, GULP1, H2BC12, H6PD, HACL2, HDAC4, HECW1, HERC2, HHEX, HIBADH, HIBCH, HIGD1B, HIP1, HIPK2, HIVEP2, HIVEP3, HK3, HLF, HMCN1, HMG20A, HMGB3, HNRNPM, HOXA3, HOXA5, HOXA6, HOXA7, HOXB3, HOXB4, HOXB5, HOXB6, HOXC10, HOXC5, HOXC6, HOXC9, HPCAL1, HPSE2, HPX, HRH1, HS2ST1, HSDL1, HSF4, HTATIP2, HTRA3, HUS1, HUWE1, HVCN1, HYAL1, ICAM2, ID3, IDH2, IDUA, IFFO2, IFRD1, IFT140, IFT56, IFTAP, IGDCC4, IGF1R, IGF2BP2, IGFBP3, IGFBP6, IGFBP7, IGFBPL1, IKZF3, IL12RB2, IL17D, IL17RE, IL18, IL34, INHBA, INMT, INPP1, INPP4A, INPP5A, INPP5D, INSRR, IQCE, IQGAP2, IQSEC1, IQSEC3, IRAG1, ITGA1, ITGA6, ITGA7, ITGB1, ITGB5, ITGBL1, ITIH3, ITIH5, ITM2A, ITPK1, ITPR1, JAKMIP2, JARID2, JAZF1, JCAD, JUP, KALRN, KANK1, KAZALD1, KAZN, KCNA3, KCNB1, KCNC1, KCND3, KCNH2, KCNIP1, KCNN2, KCNT2, KDM2B, KIAA1217, KIAA1549, KIF21B, KIF23, KIF5C, KIRREL3, KITLG, KLF11, KLF12, KLF13, KLF15, KLHL14, KLHL22, KLHL25, KLHL26, KLHL29, KLHL31, KNDC1, KRABD1, KTI12, L1CAM, L3MBTL3, LAD1, LAMA2, LAMC2, LARGE1, LATS1, LCNL1, LDAH, LDB2, LDB3, LDHD, LDLRAD4, LEMD2, LETM2, LFNG, LGR4, LGR6, LHFPL2, LHX6, LIMA1, LIMCH1, LIMD1, LIMK2, LIMS2, LIPA, LIPC, LKAAEAR1, LLGL2, LMO7, LOXL1, LOXL3, LOXL4, LPAR5, LPO, LRBA, LRFN4, LRMDA, LRP5, LRRC1, LRRC17, LRRC18, LRRC32, LRRD1, LRRFIP2, LRTM1, LSAMP, LSP1, LTBR, LY86, LYN, LYRM1, LYRM2, LYVE1, MACROD1, MAD1L1, MAD2L2, MAF, MAGI1, MAGI2, MAGI3, MALL, MAML2, MAP1A, MAP2K5, MAP4K1, MAP4K4, MAP7, MAPK10, MAPK14, MAPK3, MAPKAP1, MAPRE2, MARCHF3, MARK2, MARVELD1, MAST2, MAST4, MATN2, MAX, MB, MBNL2, MBP, MCU, ME3, MEAK7, MECOM, MED24, MEOX1, MEST, METAP1D, METTL16, METTL25, METTL8, MGLL, MGRN1, MICAL1, MINDY4, MIP, MITF, MKS1, MLC1, MMP16, MMRN2, MN1, MNMIP1, MOB2, MOB3B, MOSMO, MPDZ, MPPED1, MPZL2, MRPL33, MRPL57, MRPS17, MSI2, MSLN, MSRA, MSX1, MTA3, MTHFD2L, MTMR3, MTPN, MTSS1, MTUS1, MTUS2, MVB12A, MVB12B, MYCT1, MYH10, MYLK, MYLK3, MYO10, MYO3B, MYO5C, MYO7A, MYOM2, MYOZ2, N4BP1, NAE1, NAP1L4, NAV1, NAV2, NCAM2, NCK1, NCK2, NCOA5, NDEL1, NDRG1, NDRG4, NDST1, NDUFB9, NECAP1, NECTIN1, NEDD4, NEDD9, NEURL1B, NFAM1, NFE2L3, NFIA, NFIB, NFIX, NFKB1, NFX1, NGEF, NHERF2, NIBAN1, NID1, NIPSNAP2, NKIRAS1, NLK, NMD3, NMNAT2, NOD1, NOD2, NOS1AP, NOSTRIN, NOTCH1, NOX4, NPAS2, NPAS4, NPHP3, NPLOC4, NPR3, NPTXR, NPY1R, NR1D2, NR3C1, NR3C2, NR4A2, NR4A3, NR5A2, NRARP, NREP, NRXN2, NSD2, NSMCE4A, NT5DC3, NTN1, NTN4, NTNG1, NTNG2, NTRK1, NTRK2, NTRK3, NUAK1, NUDCD1, NUP43, NXF1, NXN, NYNRIN, OAF, OBSCN, OLFML2B, OPA3, OPRL1, OR2C3, OSBPL10, OSBPL6, OSMR, OSTM1, OXCT1, P4HA1, P4HA2, P4HA3, PACRG, PACS1, PACSIN2, PALD1, PALLD, PALM2AKAP2, PALMD, PAN3, PAPPA, PAPSS1, PAQR5, PAQR6, PARD3B, PARP1, PARVG, PAX8, PBX3, PC, PCBP4, PCDH9, PCDHA1, PCDHA2, PCDHA3, PCDHA4, PCDHB15, PCDHB2, PCDHGA1, PCDHGA10, PCDHGA2, PCDHGA3, PCDHGA4, PCDHGA5, PCDHGA6, PCDHGA7, PCDHGA8, PCDHGA9, PCDHGB1, PCDHGB2, PCDHGB3, PCDHGB4, PCDHGB6, PCDHGB7, PCLO, PCSK6, PDE11A, PDE1A, PDE2A, PDE4B, PDE4D, PDE6B, PDGFRL, PDLIM1, PDZD2, PDZRN3, PEAK1, PEAR1, PELO, PEMT, PER2, PEX11A, PEX14, PEX2, PFKP, PGAM2, PGGT1B, PHC2, PHETA1, PHF11, PHF21A, PHLDB2, PIEZO1, PIH1D1, PIK3C2B, PILRB, PIP4K2A, PIPOX, PIR, PITPNB, PITPNC1, PITPNM2, PITPNM3, PITX1, PKD1L1, PLA2G6, PLAGL1, PLAU, PLCB1, PLCE1, PLCXD2, PLEC, PLEKHA6, PLEKHG3, PLEKHH1, PLET1, PLIN1, PLPP3, PLXDC1, PLXDC2, PLXNA2, PLXNA4, PLXNC1, PNKD, PNRC2, POC1B, PODN, POLA1, POLD3, POLR1A, POU2AF1, PPARGC1A, PPARGC1B, PPFIA4, PPFIBP2, PPIE, PPM1H, PPM1L, PPM1N, PPP1CA, PPP1R37, PPP2R2C, PRCP, PRDM16, PREX2, PRICKLE1, PRICKLE2, PRIMA1, PRKAG2, PRKCA, PRKCB, PRKCE, PRKCH, PRKG1, PROM1, PROSER2, PROX1, PRPH, PRR5L, PRRX2, PRSS54, PRTFDC1, PRUNE2, PSD3, PSEN2, PTGDS, PTGR3, PTGS2, PTPN22, PTPRE, PTPRG, PTPRJ, PTPRM, PTPRN2, PTPRR, PTS, PXDC1, PXN, PYCARD, PYGM, RAB11FIP1, RAB19, RAB27A, RAB30, RAB38, RAB3IP, RAB8B, RAD51B, RALGAPB, RALGPS1, RANBP17, RANBP3, RAP1GAP2, RAPGEF1, RAPGEF2, RAPGEF4, RARA, RASA3, RASGRP3, RASL12, RASSF9, RBFOX2, RBFOX3, RBKS, RBMS3, RBPJ, RBPMS, RCAN1, RECK, REEP1, RELL1, RERE, REV1, RFX2, RFX8, RGL1, RGMA, RGS12, RHBDL1, RHOBTB1, RHOBTB3, RIMS4, RIN2, RIPOR2, RMDN3, RNASEH2B, RNASET2, RND1, RNF122, RNF125, RNF144B, RNF150, RNF212, RNF220, ROBO1, RORA, RPS6KA2, RPS6KL1, RPTOR, RRAGD, RSPH6A, RTN2, RUBCN, RUNX1, RUNX1T1, RUNX2, RUNX3, RYR3, S1PR1, SATB2, SBNO2, SCHIP1, SCNN1A, SCNN1B, SCP2, SCUBE2, SCUBE3, SDCBP2, SDK1, SEC14L1, SEC14L3, SEC24D, SEC61A2, SEL1L2, SEL1L3, SEPTIN6, SERINC5, SERP2, SERPINB1, SERPING1, SETBP1, SETDB2, SGMS2, SH2D2A, SH3BP1, SH3BP5, SH3D19, SH3PXD2A, SH3RF1, SH3RF3, SH3TC2, SHANK1, SHROOM3, SIAH1, SIDT1, SIL1, SIN3B, SINHCAF, SIRAL2, SKA3, SKAP1, SKI, SKOR1, SLA2, SLC12A7, SLC12A8, SLC1A4, SLC1A6, SLC22A23, SLC24A3, SLC25A29, SLC26A1, SLC27A5, SLC27A6, SLC29A1, SLC2A9, SLC30A8, SLC35A3, SLC35F3, SLC37A3, SLC38A10, SLC38A4, SLC39A8, SLC41A3, SLC45A4, SLC49A3, SLC4A4, SLC4A8, SLC5A2, SLC6A11, SLC6A20, SLC6A9, SLC7A1, SLC7A11, SLC7A9, SLC8A1, SLC9A6, SLC9A9, SLIT1, SLIT2, SLIT3, SLX9, SMAD2, SMAD3, SMAD7, SMARCA2, SMC5, SMG6, SMOC2, SMU1, SMURF1, SMYD3, SNAP23, SND1, SNRNP35, SNX15, SNX29, SOBP, SORBS1, SORBS2, SORCS2, SORL1, SOX7, SP100, SP2, SP6, SPAG17, SPATA33, SPATS2L, SPECC1, SPEG, SPESP1, SPIDR, SPINT2, SPIRE2, SPMAP2, SPN, SPOCK2, SPOCK3, SPOP, SPRED3, SPRING1, SPRYD4, SPTA1, SPTBN1, SPTLC3, SQOR, SRGAP3, SRPK1, SSBP3, SSC4D, SSPN, ST3GAL4, ST6GAL1, ST6GALNAC2, ST6GALNAC3, ST8SIA1, STAB2, STARD13, STARD8, STAT1, STAT5B, STING1, STK24, STK32A, STK33, STK39, STON1-GTF2A1L, STRADB, STRN4, STUM, STX1B, STX7, STX8, SUFU, SULT1C4, SUMF1, SUN2, SV2B, SVEP1, SVIL, SWAP70, SYCP2L, SYMPK, SYN2, SYN3, SYNJ2, SYNPO, SYNPO2, SYT3, SZRD1, TACC2, TAL1, TAMALIN, TANC1, TANC2, TBC1D14, TBC1D22A, TBC1D5, TBCD, TBXAS1, TCF20, TCF4, TCF7L1, TCF7L2, TCIRG1, TCP11L2, TDRD10, TEAD1, TECPR2, TECTA, TEK, TESPA1, TET2, TEX12, TFAP2C, TFE3, TFEB, TG, TGFBR2, TGIF2, TGIF2-RAB5IF, THSD4, THSD7A, TIAM1, TIAM2, TIMP4, TINAGL1, TIPE3, TJP1, TLE3, TLN2, TLR4, TM4SF1, TMC1, TMCO4, TMEM106C, TMEM108, TMEM131, TMEM132C, TMEM14B, TMEM176A, TMEM176B, TMEM178B, TMEM181, TMEM196, TMEM201, TMEM204, TMEM222, TMEM51, TMEM53, TMEM63A, TMEM63C, TMEM65, TMEM87B, TMTC2, TNFRSF10C, TNFSF12, TNFSF12-TNFSF13, TNFSF15, TNIK, TNK2, TNNC2, TNNT2, TNNT3, TNPO1, TNS1, TOM1L2, TOX2, TOX3, TPCN1, TPO, TPSG1, TRAK1, TRAK2, TRAP1, TRERF1, TRIM2, TRIM24, TRIM29, TRIM63, TRIM65, TRIM7, TRPC5, TRPM3, TRPV4, TSEN54, TSHR, TSHZ2, TSKU, TSPAN13, TSPAN32, TSPAN9, TSPOAP1, TTC23, TTC28, TTC7A, TTC7B, TTI1, TTLL11, TULP4, TXNDC12, TXNDC5, TXNRD2, UACA, UBASH3B, UBE2E1, UBE2F, UBE2W, UBE3C, UBFD1, UBXN10, UCK2, UCKL1, UNK, UPB1, UQCC1, USP30, USP35, USP36, USP39, USP4, USP42, USP44, USP6NL, UST, UTRN, VAV2, VEPH1, VPS13D, VPS33A, VPS35, VPS53, VSIR, VSTM2L, VWA5B2, WASF3, WDFY4, WDR13, WDR81, WDTC1, WIPF1, WIZ, WNK4, WNT2, WNT2B, WNT3, WNT5A, WNT6, WNT9A, WWOX, WWP2, WWTR1, XKR6, XRCC4, XYLT1, YAP1, YARS2, YIPF5, YPEL2, YPEL5, ZAP70, ZBTB18, ZBTB20, ZBTB24, ZBTB40, ZBTB46, ZC3H3, ZC3H8, ZDHHC22, ZEB1, ZFAT, ZFHX3, ZFYVE28, ZHX3, ZMAT4, ZMIZ1, ZNF185, ZNF217, ZNF219, ZNF22, ZNF263, ZNF3, ZNF362, ZNF423, ZNF521, ZNF573, ZNF608, ZNF609, ZNF638, ZNF710, ZNF783, ZNF860, ZNRF2, ZNRF3, ZP3, ZSWIM5, ZSWIM6, ZYG11B
